Paper: PMC11195602
Source: Rummagene, which extracts columns of genes from supplementary tables. Genes are given as human symbols even where the study used another organism, and not in the table's order.

Column: jamacardiol-e241483-s001.pdf-6-Gene
Genes (9): APOB EDNRA FGD5 FIGN MAT2A MIA3 PCSK9 PID1 REST

Column: jamacardiol-e241483-s001.pdf-7-IRX1
Genes (13): ABCA1 BET1L C8orf34 CD109 CNNM2 LIPA LPA MUC22 PHACTR1 POLR1C SIPA1 TCF21 TWIST1

Column: jamacardiol-e241483-s001.pdf-8-DDI1
Genes (11): ABHD2 ACAD10 ATP2B1 BCAR1 BCAS3 COL4A1 FES FGD6 FLT1 HHIPL1 YBX3

Column: jamacardiol-e241483-s001.pdf-9-PECAM1
Genes (6): APOC1 CTAGE1 KLF2 RNF213 SPC24 TMEM91

Column: jamacardiol-e241483-s001.pdf-12-Unnamed_1
Genes (9): HORMAD2 JAZF1 LRP1 MTHFR MYRF SBF2 SPTLC3 TSC22D2 TWIST1
